Gene lists read by software from the paper's tables and supplementary files (Rummagene). Names were converted to human gene symbols, whatever the organism studied; row order is not kept.

Genes (165): GLRX, SIGLEC9, ITGAM, BCL2A1, GRINA, EDAR, RPE, NPC1, ESYT2, CLEC4A, ACTN1, FHAD1, RPL13, SLC31A2, SLC30A6, MPEG1, DGAT2, CD52, CCDC125, CCL23, S100A6, PLGRKT, F10, SLC6A6, AOAH, ITGAX, VSIR, IL1R2, CYBB, IL4I1, GLIPR2, BBLN, CLDN1, RNASE4, REN, HLX, NFAM1, CNDP2, G6PD, ABCD2, FCGR1A, PIK3CB, DOP1B, CPNE3, CSTA, NOS1, HEXB, EGR1, ABHD5, ANTXR2, TRPM2, SERPINC1, ANPEP, DSTN, NQO1, CPD, ATP6V1E1, UGT2B28, CD33, MAPK3, CD44, CCND2, ARHGEF3, TNNT3, MSRB1, CAPN3, TCL1A, IL1RN, PYGL, LILRB4, TP53INP1, S100A11, ID2, ZYX, JUNB, SLFN12L, CAP1, CTSS, SCARB2, STOM, C2, PZP, PGD, ALCAM, OLR1, QSOX1, IQGAP1, CSF2RA, CEACAM7, FPR1, PLK3, DAB2, SOAT1, MXD1, PLA2G2E, GSTM1, FCGR2A, FPR2, HEBP1, C5AR1, ATP6V1B2, TGFBI, UPP1, GYG1, EREG, HCK, NXPE4, ACKR1, EMCN, CAPG, TLR2, ANXA5, SEPTIN5, SAT1, EDIL3, TNF, LYZL2, GSN, CEACAM1, PSTPIP2, CAMP, RACK1, ITGB2, RPS17, FGR, SIRPA, LASP1, TNFRSF1A, MCL1, CNN2, GRN, MCEMP1, ANXA4, PLG, GNS, C3, SLC15A3, SP100, DEGS1, CLEC4C, GP5, LALBA, CD80, CCR2, TEX101, IL1B, MMP8, PLAUR, CD68, LCN2, MYO1B, TECPR1, SPACA7, CCR1, LILRA6, SGMS2, XDH, CLEC6A, TIFAB, KLHDC4, CLEC5A, BOLL, TREM2, CEBPD, TYROBP
Column: 41586_2025_8915_MOESM4_ESM.xlsx-Brown_up-Brown_myeloid_cell_development_up

Genes (129): RAB27B, CYP11A1, PAXBP1, HMGN1, TRIM37, MAT1A, RIPOR1, FKBP4, CSGALNACT2, AHCY, BIN1, FUT8, NUCLEOLIN, SLC16A1, AQP9, PAPSS2, GART, POLR1B, UTP4, CCT6A, CALR, MGAT5, SINHCAF, ADGRG1, SEPTIN1, SOD1, SPNS2, NPL, ST7, EMX2, SOX4, NRIP1, GATA2, HSPD1, TASP1, CDK4, IDE, LAMA5, PTPN9, AKR1C4, CLEC10A, SSR3, SMARCC1, NME1, IVNS1ABP, F9, SERPINA3, IKZF4, PGRMC1, NOP56, MFNG, SYTL3, KCNK5, TRIM28, HSPH1, GNAL, TXK, TF, PC, NOLC1, SHMT2, MBOAT2, ERH, RGS5, GTPBP4, APEX1, CBFA2T3, CPA3, FUT7, SLC7A5, RPL23, P2RY10, HLA-DRB5, PPAN, RCL1, NOP16, HLA-DQA1, F2RL3, TMTC2, TMEM97, PPEF2, NT5C3B, OSBPL3, SLC1A5, NPM1, FAM20A, SLC22A3, NARS1, DIS3, NOP58, SF3B3, PDIA5, C1QBP, TNFSF11, CDH17, IKZF2, WDR43, MEP1B, IFITM3, SLC7A8, RIF1, MSH2, ODC1, RUVBL2, NRGN, XPOT, TIMM8A, NSUN2, RCOR2, TESPA1, PPP1R14B, NUTF2, PARP8, CD48, PSAT1, ANKRD10, F2R, SPINT2, STC2, FCER1A, HLA-DRA, NT5C3A, ST6GAL1, FBXW4, BZW2, EPCIP, SRSF7, EIF4E, AASDHPPT
Column: 41586_2025_8915_MOESM4_ESM.xlsx-Brown_down-Brown_myeloid_cell_development_down

Genes (117): CTSS, CREB5, NR2F6, PRKCH, KCNK13, MMP8, CARD11, IL1RN, FPR1, RSAD2, LSP1, IL36G, FBLIM1, CD36, MS4A7, TGM2, C3AR1, MAF, APOC2, TREM2, MGST1, CAMP, SIGLEC1, ISG15, SCIMP, MOGAT2, HCAR2, MERTK, DDX60, SDC3, IRF7, CCL5, PLA2G7, ATF3, GPR18, KLRK1, MSR1, LILRB4, GBP2, GPR183, SLAMF7, CD200R1L, CCR1, ATP6V0D2, CEACAM19, PIK3R5, FPR2, AHNAK2, DHRS9, P2RY6, DPEP2, USP18, NXPE4, PILRA, PTGER2, TLR9, CCL24, ZBP1, ARHGAP22, FRMD4B, PADI4, LTF, PYHIN1, GPNMB, CYBB, CLEC6A, IFIT1, IL1B, RNASE6, OLFM4, C5AR1, S100A8, EGR3, C1QB, CD300LF, ADGRE1, BST1, LY6S, ACOD1, MS4A4A, OAS2, PTPRO, C1QA, C3, ITGAM, ANKRD22, IFIT3, TLR8, AIF1, SLFN5, PLEKHG1, C1QC, LGALS3, CD14, ASPRV1, LILRA6, OAS3, MAP3K9, MCEMP1, RIN2, SCRG1, JAML, TLR7, CD74, MMP9, TLR1, TNIP3, CSF1R, MNDA, S100A9, MX1, EVL, ARL5C, MS4A14, CCL7, IL10RA, CLEC7A
Column: 41586_2025_8915_MOESM4_ESM.xlsx-Sykes_up-Sykes_top_200_genes_120h_-E2_terminal_differentiation_up

Genes (182): SLC2A5, S1PR3, BCAT1, PHLDA3, CTSG, FGF3, DCTD, CD34, TMEM59L, RGS8, TMEM108, MYH6, IL12A, GNA14, PRRG4, SMCO4, GCSAM, TNK1, KLHL3, FZD9, PAK6, BAG2, CEP97, GCNT4, GIMAP8, ANGPT1, SPNS2, PLOD2, GPR12, MPP4, COL26A1, TCF7, PTPRF, HMGCLL1, IGSF5, SPRY4, ASIC4, MPL, ZAN, ZC3HAV1L, EMID1, INHBB, TNNI1, THY1, SIX4, TRIB2, MYH13, KLHL23, GDF11, GPR161, SLC35D3, RTN4R, SLC30A2, MZB1, ATP2B4, SHMT1, BHLHA15, DNTT, SAMD4A, ADGRG1, SPRY1, EPHB2, MYH7B, ALKBH2, SOX4, AQP1, ANGPTL4, RANGRF, CD248, RAG1, ADGRL4, MEI4, NKG7, PRKCA, AUNIP, MYO16, LRGUK, MAP9, RSPH9, LIMCH1, BZW2, ETV4, MYCN, SHANK3, TMEM132A, NMNAT2, MPO, TRAF4, DBN1, AUTS2, MEX3A, CTNNAL1, IGLL1, BICD1, SOX12, MAP7D2, PPP1R14C, EPHB4, EBF1, GFRA2, PDLIM1, GPRASP3, PCBD1, ORC1, RCOR2, SAPCD2, NR1I4, MUC13, ITGA2, CTXN3, TWIST1, ARHGAP32, CLNK, HSPG2, RGS7BP, ARPP21, PAQR5, HLF, RTN4RL2, QRFP, PMEPA1, RAG2, GCGR, TNNT2, TSPOAP1, SCRN1, THRB, KCNQ5, WNT10A, CHEK1, ARMCX4, DNAJC6, SORCS2, FLT3, KBTBD11, PLEKHA7, AEBP1, SERPINF1, ELFN2, NHSL1, LRFN4, SLC18A2, L2HGDH, DMWD, ITGA9, MC5R, COLQ, ART4, ADCY6, GIMAP5, SH2D5, FAM110D, FOSL1, GPC3, PKD1L3, MMP11, P2RX3, EXO1, NRARP, BDH1, VPREB3, SLC45A3, LIN28B, EPHA7, F2RL3, PTPRM, MYB, EFR3B, FBXL2, GIMAP1, ABLIM1, CBX6, CHL1, ASB10, ACER2, HMGB3, CNN3, PTPRN, MYBL2, SLC22A3, NEFH, MYL4
Column: 41586_2025_8915_MOESM4_ESM.xlsx-Sykes_down-Sykes_top_200_genes_120h_-E2_terminal_differentiation_down

Genes (294): COL1A1, NISCH, CSK, KIAA0513, C16orf54, IL13RA1, FKBP15, PLD4, TTC7A, CSF1R, SAT1, CDC42, MPPE1, CKAP4, BTG1, SF3B1, TLR2, HCFC1R1, CCR2, MAPK13, TTC14, BMF, LEPROT, CD300A, LITAF, DEGS1, WIPF1, ATP7A, SRPRA, IFITM3, LILRB4, VPS54, INPP5D, LYN, LILRA2, PSME2, LRRFIP1, PSME1, TRIO, SH3BGRL, RALGPS1, NF1, GDI2, CD300LD, CTDSP2, FAM76A, CTSB, ZC3H11A, ADD3, SNX10, GPR35, ACTR2, PTPRC, CFLAR, CAMTA2, SAMD9L, EVI2A, RTN4, ZC3H11B, EIF5A2, CDK9, RNASE3, MYADM, SLFN12, DGAT2, MVD, ST3GAL5, BCL10, UBP1, ATOSA, SLAMF9, FYCO1, GRN, LRPAP1, AKNA, PIK3AP1, SENP6, TPD52, SLC31A2, SPIRE1, HAAO, RNF141, MKRN1, MAP3K8, RELB, MAPK7, FTH1, IFNAR1, BST1, MMP8, FAABTP, ARHGAP30, ANXA7, IL6ST, HAPSTR1, PICALM, TMSB10, XPO6, TSEN34, LILRA4, HERPUD2, CALCRL, CDC14B, KIAA0232, SSH2, SLC11A1, ZBTB20, NADK, ZBP1, CCM2, MPEG1, NPC2, CYP4F8, LTF, KIF3B, ITGAL, PDE4B, MLXIP, PLCL2, TM2D2, TMEM140, IFITM1, PFKFB4, ATP13A2, TPM4, IQGAP1, TGM2, TOR1AIP1, GPR65, GCNT2, PITPNA, DNAJB14, TBC1D23, IFITM2, PTGER4, CLEC4D, SH3BP5, RIPK1, H2AC19, CYP4F3, MYO9B, TRPS1, SLC15A3, STX17, USP7, SQSTM1, MIER1, GPNMB, CCNL1, RFFL, SH3GLB1, YWHAZ, PNRC1, SLC25A28, CYBB, UNC93B1, MKNK1, CD80, PNPLA8, TMOD3, LSP1, CLN3, OLFM4, LILRA6, OTOA, CDC14C, MCL1, PRAM1, RAB8B, SIK3, SNAPC3, RNH1, CD244, AP2A2, MYH9, RRBP1, STARD5, KLF13, SAMSN1, TCP11L2, FDFT1, CWC22, SAMD8, NIPA2, LY6S, MPP7, SMAD4, APOBEC1, SYNJ1, LMO4, APH1B, LILRA1, C5AR1, FTL, CCDC9, MALT1, LILRA5, TP53INP1, SLC44A1, IKZF1, CD300LF, MSN, ITGB2, ZNF263, H3-5, C1orf54, H2AC18, NEK9, SLA, XDH, IRF5, PTPN1, C6orf120, B4GALT1, TBC1D14, PPP4R1, HERC4, CPEB2, FYB1, TMEM106A, PAG1, EPSTI1, LCN2, TMEM71, CSNK1G1, SYTL3, RNASE2, RASSF5, VPS37C, POLB, KLF3, YPEL3, PCMTD2, THEMIS2, TP53INP2, HCK, LILRB2, CYLD, CCNL2, CREB3, MFSD6L, LILRB5, CORO1B, TMEM154, ARPC2, STK10, RIN2, CRISPLD2, IFNAR2, NFKBIZ, CLEC4E, GPR18, SLFN12L, STARD3, LILRB3, TREX1, ANXA1, MAP3K9, SKIL, KCNH3, SZT2, UBE2H, TIPE2, ITGB5, ZFP36L1, SFXN5, SNRK, EPS8, IFT122, NUPR1, ZNF513, ZC3H11C, MAF1, VAMP4, PHF20L1, LILRB1, MAP3K1, NAPSA, SLC12A9, TPST2, UBE2J2, FPR1, SLC12A6, GNS, AP1G2, TNRC6A, RAF1, PLCG2, TM9SF2, AMPD3, DDI2, NR3C1, SCAND1, CLEC7A
Column: 41586_2025_8915_MOESM4_ESM.xlsx-Harris_LSC_down-Harris_LSC_down

Genes (150): IMP3, POLR3K, TMEM186, PEBP1, TMED5, CDC73, EIF1AY, COASY, DLAT, PPAT, E2F6, RSBN1, CCDC6, MTF2, RFC4, PCBD2, TMEM69, SERBP1, SMYD2, CENPP, CTPS1, LYAR, NDUFC1, BCAS2, DTYMK, CALU, CKS2, ATAD3A, ILF2, ETFB, CDK2AP1, CACYBP, DDX19A, ATP5F1B, TXNRD1, SKIC8, FARSB, RRP15, GEMIN6, MRPS16, MRPL45, RPS27L, NIFK, PPP1R3E, MRPL50, MRPL39, TASP1, HTRA2, ENOPH1, DYNLRB1, MRPL51, UBQLN4, PA2G4, NDUFA9, MRPL41, USP14, EBNA1BP2, MRPL35, DGCR6, MRPL44, XRCC6, RWDD4, CHCHD4, CDC16, KDELR2, VKORC1, XPOT, PDCD2, MTF1, OCRL, AGPAT5, SLC25A37, NUDT5, EXOSC8, MRPL18, HSDL2, PHKB, NUDT3, MYB, METAP2, HMGN5, RBM14, DRG1, SUCLG2, SFXN1, FIGNL1, ENY2, PXMP2, GALNT2, PTTG1, FTSJ1, SSBP3, SLC35A1, SNRPA1, TMX4, WDR36, GPN3, HIKESHI, SERF1A, DKC1, CAD, SEPHS1, RRS1, ETFA, ANGPTL4, MTX2, GSPT1, TRIM45, CCT7, NDUFB2, DUT, NARS2, GTF2F2, CBX5, SUCLG1, SLC16A1, KLHL27, ILKAP, AASDHPPT, RAD1, PSME3, THAP12, HDAC2, IDH3A, CCT8, DTD1, ORC2, DCUN1D5, KRTCAP2, ST13, CLNS1A, COQ9, TIMM17B, PTGR2, PDE6D, TTC4, CETN2, EXOSC7, UTP11, ACP6, PTPRS, TRIM37, UTP18, NUDT19, HMGB3, PSMG2, EEF1E1, STRBP, SLC68A1, POLR2H
Column: 41586_2025_8915_MOESM4_ESM.xlsx-Somervaille_LSC_up-Somervaille_LSC_up

Genes (267): TREX1, TIPE2, C5AR1, PFKFB4, TRIO, GPR18, CSK, PLD4, ZBP1, RNF141, SLAMF9, NEK9, AKNA, POLB, SPIRE1, CKAP4, TPST2, EPSTI1, IQGAP1, SMAD4, TMOD3, MVD, SH3BGRL, STARD3, ANXA7, LITAF, PRAM1, IFNAR1, MYO9B, RAB8B, OTOA, GPNMB, RASSF5, NADK, SLC12A6, CPEB2, GCNT2, EVI2A, TOR1AIP1, BMF, CDC42, FDFT1, MYADM, NPC2, MAP3K9, MPP7, YWHAZ, NAPSA, SAMD8, TPD52, LARP4B, SLC71A1, KIF3B, PPP4R1, DNAJB14, HERPUD2, ST3GAL5, SAMSN1, ZC3H11A, CD300LF, TRPS1, NSD3, SRPRA, TNRC6A, FAABTP, BCL10, SAT1, SLC11A1, CDC14B, XPO6, EIF5A2, ADD3, UBE2H, MMP8, KMT2C, TM2D2, PTPN1, PLCL2, GNS, RAF1, SH3BP5, TPM4, RRBP1, PNPLA8, CTDSP2, MYH9, CREB3, CD80, PRR13, CDK9, KLF13, ZFP36L1, IL13RA1, BST1, HCK, SLC37A3, SNX10, CLEC4D, IFNAR2, CCDC88B, CRISPLD2, MKNK1, CLEC4E, SF3B1, GPR65, TLR2, VMP1, NR2F6, PTGER4, MLXIP, LRPAP1, AP1G2, MIER1, RIN2, MCL1, PCMTD2, ATP13A2, STK10, COL1A1, VAMP4, SCAND1, SLA, PILRA, CD99, DGAT2, PHF20L1, HCFC1R1, STARD5, UBE2J2, DDI2, GRN, TSEN34, STX17, MAPK13, ARHGAP30, MED15, CDK11B, RTN4, CFLAR, RFFL, YPEL3, CSF1R, SENP6, UBP1, SSH2, PHLPP1, NIPA2, CCDC9, PNRC1, HAAO, TMEM154, SLC44A1, KMT2E, ATP7A, CTSB, LRRFIP1, LMO4, PAG1, XDH, APOBEC1, LEPROT, PIK3AP1, AP2A2, INPP5D, RELB, RIPK1, RNH1, MSN, SLC15A3, TTC7A, VPS37C, GPR35, IRF5, SH3GLB1, CD300A, GOLM1, CCNL1, IKZF1, RALGPS1, KCNH3, TBC1D23, EPS8, CCM2, KLHL41, PLCG2, SLC12A9, PTPRC, IL6ST, HERC4, PSME1, CYLD, LSP1, USP7, TTC14, CAMTA2, CD300LD, SNRK, TMSB10, BTG1, FYCO1, HACD4, CCNL2, SLC31A2, MAF1, MALT1, ITGB5, GPCPD1, MKRN1, SNAPC3, CLEC7A, ARPC2, FPR1, LTF, SYTL3, ANXA1, SYNJ1, MAP3K8, SFXN5, B4GALT1, LCN2, WIPF1, ZBTB20, KLF3, CYBB, OLFM4, FTH1, PSME2, VPS54, SKIL, PITPNA, GDI2, APOBR, TCP11L2, H2AC25, TMEM106A, PICALM, SQSTM1, TMEM140, PPP4R3B, CORO1B, CSNK1G1, TGM2, CLN3, NF1, TBC1D14, TMEM71, CCR2, FYB1, NFKBIZ, FKBP15, NISCH, AMPD3, SAMD9L, NR3C1, CALCRL, PDE4B, UNC93B1, ADAP2, IFT122, ACTR2, NUPR1, GRK6, MAPK7, TM9SF2, SMAP2, MPPE1, SLC25A28
Column: 41586_2025_8915_MOESM4_ESM.xlsx-Somervaille_LSC_down-Somervaille_LSC_down

Genes (42): HDAC5, LEF1, DKK1, NCOR2, KAT2A, WNT6, TP53, PPARD, MYC, FZD1, JAG1, PSEN2, NOTCH1, HEY2, FZD8, RBPJ, CTNNB1, SKP2, NOTCH4, PTCH1, AXIN1, ADAM17, NKD1, CCND2, HEY1, AXIN2, DLL1, GNAI1, MAML1, JAG2, NUMB, FRAT1, WNT5B, CUL1, CSNK1E, TCF7, HDAC2, NCSTN, DKK4, HDAC11, WNT1, DVL2
Column: 41586_2025_8915_MOESM4_ESM.xlsx-Hallmark_WNT_Bcat-Hallmark_WNT_B-Catenin_signaling

Genes (182): SERTAD1, TRANK1, TYMP, UBE2L6, CNP, CYTIP, GBP3, PHF11, PECAM1, IDO1, PLSCR1, XAF1, TRIM5, LACTB, KRT36, TCN2, EPHB2, DHX58, PFKFB4, PNPT1, RPGRIP1, TPM4, SPATS2L, TRIM21, SERPINE1, BATF2, GSN, PML, CTSD, GPI, ITPR2, RAB8B, GALNT12, SCO2, RIGI, ATF3, PSAP, UBA7, MELTF, DDX60L, STAT1, TNNT1, DUSP6, LILRB1, MVP, IER5L, CXCL11, STC1, CTSS, LILRB3, ME1, NFKB2, MYD88, SEMA4B, MAN1A1, CASP1, PKM, FCRLB, SOCS1, TIMP1, CEBPE, CMPK2, GNA15, SHFL, ALDOC, S100A4, RELB, NPR3, MYZAP, THEMIS2, TOR1B, TAP1, BLVRA, CSRNP1, LGALS1, GCNT1, STAT2, FGD2, SEPTIN4, KMO, TENT5A, ITGB7, STS, GLIPR1, PHLDA2, ANXA2, MX1, NT5DC2, DTX3L, EXOC3L1, TLDC2, TRIM31, FZD4, IFITM2, IGFBP5, TIPE3, ASB2, CCL13, IL1RN, SLC2A3, BST2, S100A10, GMPR, RASL11A, USP18, ANGPTL4, LMNA, GRINA, IFITM1, LRP1, MMP9, SP110, APOL1, SEMA6B, GLRX, SMOX, CD274, NIBAN2, NAGK, DDAH2, MCUB, OLR1, TMEM150B, SNAI1, P2RY6, TRAF1, TGFA, ENO2, WIPI1, PARP14, SLC6A8, PSMB9, MITF, TNFSF10, AGRN, TCAF2, MUC1, RGS2, NCOA7, ETV7, LYZ, RRAS, RASSF7, SAMD9, BCAR1, ARHGAP22, P4HA2, SOD2, EIF2AK2, HERC5, RNF213, NAPA, CD69, CFH, IFI35, GPBAR1, ISG20, GBP4, METRNL, CCDC88B, REN, FLT1, HELZ2, TMEM158, LAMB3, BNIP3, HSPA1B, TBX15, SERPING1, APOL2, IFIH1, UPP1, RTP4, TCIRG1, CCL4L2, HFE, SLC1A3, APOBEC3A, P4HA1, MX2, CCNA1, LY6E
Column: 41586_2025_8915_MOESM5_ESM.xlsx-THP1_synergy_up-Gene

Genes (18): PRAM1, MCU, RAB37, CDK6, COL18A1, ADAMTS2, RFLNB, TESC, UNC5B, TSPAN32, JCAD, CTH, TRHDE, NCAM1, FOXD1, KBTBD11, EDEM3, LPCAT1
Column: 41586_2025_8915_MOESM5_ESM.xlsx-THP1_synergy_down-Gene

Genes (16): SP110, TRIM5, GMPR, STAT2, GBP4, TRIM21, IFITM1, PNPT1, CXCL11, ISG20, IFITM2, LY6E, IFNB1, CNP, UBE2L6, UBA7
Column: 41586_2025_8915_MOESM18_ESM.xlsx-Extended_Fig_3k-Gene_symbol

Paper: PMC12158781
